Paper: PMC12325192
Source: Rummagene, which extracts columns of genes from supplementary tables. Genes are given as human symbols even where the study used another organism, and not in the table's order.

Column: Table2.xlsx-Table_S2_mRNA-TF-mRNA
Genes (9): FN1, FZD3, TFAP2A, NF1, NRP1, SOX4, GATA3, SIX1, HES1

Column: Table2.xlsx-Table_S2_mRNA-TF-TF
Genes (40): CTCF, GATA2, FOXA1, HES2, ELF1, RAD21, RELA, GATA6, JUN, SPI1, CREB1, FOXA2, STAT3, TCF7L2, KMT2A, TEAD4, REST, BHLHE40, NRF1, TP63, MAX, SUZ12, POLR2A, ESR1, NR3C1, MYC, GABPA, TBP, RBPJ, ETV1, FOSL2, AR, ERG, EGR1, EP300, RUNX1, BCL3, CEBPB, HOXB13, SMARCA4

Column: Table3.xlsx-Table_S3_mRNA-miRNA-mRNA
Genes (5): NF1, FZD3, NRP1, EDNRB, NAV2
